Gene lists read by software from the paper's tables and supplementary files (Rummagene). Names were converted to human gene symbols, whatever the organism studied; row order is not kept.

Genes (133): ABCC5 ABITRAM ACAD11 ALG3 ALOX15B AMT ANGPTL5 ANXA2 AQP2 ARHGAP1 ASCC3 AVPI1 BCL11B BEGAIN BEND6 BET1L BMAL1 BRWD1 BYSL C3orf38 C3orf62 CADM1 CBX6 CCDC85A CCND3 CENPW CFAP144 CGGBP1 COG6 COX11 CRY2 CTNNAL1 DALRD3 DET1 DLK1 DNAL4 EEFSEC EXOSC6 FAM13B FAM53C FUT8 GAB2 GDPD3 GET1 GPRC5B HLA-A HLA-G HMGN1 HPGDS HYAL3 ICE2 IFRD2 INKA1 IQCK JHY KDM4C KLHDC8B LEKR1 LGR4 LIN28B LIN7C LMX1A MAP2K5 MDFI MED20 MED8 MST1R NARS2 NCF1 NCKIPSD NICN1 NPTXR NR1H3 NR4A3 NUCKS1 OSCAR P4HTM PARP10 PBX4 PEX16 PGGHG PHF21A PIGR PM20D1 POLR1H POPDC1 PSMD13 PSMG1 PTPRF QTRT1 RAB23 RAB29 RBM6 RHOA RIC8A RMND1 RPL3 RUVBL1 SATB2 SEC23IP SEZ6L2 SIRT3 SLC25A29 SLC60A1 SMARCAD1 ST6GALNAC3 STARD4 STK33 STXBP4 TBX6 TCF7 TCTA TIPARP TMEM245 TMEM38B TOM1L1 TRA2B TRIM66 TYW3 UBA52 UBA7 USP35 USP4 USP45 VWA5B2 WARS1 WDR25 WDR6 WSCD1 WWP2 ZBTB35 ZNF654 ZNF707
Column: NIHMS58897-supplement-2.xlsx-Data_file_1-Unnamed_10; NIHMS58897-supplement-2.xlsx-Data_file_1-Unnamed_13
Caption: and the menarche age-raising allele was also associated with lower transcript levels of DLK1 (**Supplementary Tables 6**)

Genes (17): ARIH2 ASCC3 BYSL C3orf38 C3orf62 CGGBP1 DET1 DLK1 MAZ NICN1 NPTXR QRICH1 RAB29 RIC8A RMND1 TCTA TMEM245
Column: NIHMS58897-supplement-2.xlsx-Data_file_2-Unnamed_10
Caption: and the menarche age-raising allele was also associated with lower transcript levels of DLK1 (**Supplementary Tables 6**)

Paper: PMC4185210
